Paper: PMC12698539
Gene lists read by software from the paper's tables and supplementary files (Rummagene). Names were converted to human gene symbols, whatever the organism studied; row order is not kept.

Column: Table2.xlsx-Supplementary_Table_2-Unnamed_0; Table2.xlsx-Supplementary_Table_2-Gene
Genes (2121): DDR1 MSMB CSF2RA GMPS SH3BP4 PLCH2 PLA2G10 BTBD10 TSPAN12 ALPK3 CES2 PTPRF SULF2 EXT1 ACSS1 LRP4 GPI PLEKHG3 ZNF219 CSTB CD3G TSLP CKAP5 PKIB TPI1 NINJ2 ATXN10 RPH3AL PPL RANGAP1 SFTPA2 ASCC2 KLK10 TMEM79 GALM SLC26A9 FDFT1 MAPK1 SMS ABCF3 KLF16 ZWINT PTGER2 SOX6 USP34 MAFG PNLDC1 RCC2 REPS1 XYLT2 SCD5 RARG HELLS PIAS3 MMP11 SREBF2 VIL1 DSP NFE2 GLTP SOX9 TNFSF10 NELL2 PRMT6 TYSND1 PLCD1 APOL1 FZD9 FOXA2 DEFB126 NTN1 DENND2C XPOT INA NDE1 SLC20A2 MEF2C SMG7 ST3GAL5 RAB17 RBM19 FGA NRBP1 SLC39A2 VPS8 ARK2C TINAGL1 CD52 FMO4 ZNF598 IGSF10 JOSD1 TMTC3 RFWD3 TMPRSS6 SLC41A2 ZNF436 LYSMD4 SLC22A3 GPRC5B NCOA6 DDIT4L PHACTR3 TMCC2 CRYAB RNF26 OSBP2 SAMSN1 SIX4 GAN PITPNM3 TP73 NCBP2 DKK1 STEAP4 SLC18A3 TESK2 BRD2 ANKRD11 ADCY8 TCF3 ZNF318 SMC2 OXCT1 PRKDC LRRC8D BAG3 NRG1 PROM2 RFC4 PTGFRN GAS2L1 GNA11 CXCL13 POLRMT SOX2 P2RY13 LPIN3 NAV1 UST ELK1 CIB2 ACTN1 CD82 B4GALNT4 NRN1 TFAP2C CCT6A DSC3 COL16A1 WDHD1 VDAC2 B4GALNT3 CGA IDH3A CRIM1 LAMA3 NUP155 SH2D5 TMEM44 UBE2S AKT1 GAMT EME1 TOP1MT CDA PCYT1A CPT1A SYNGAP1 KIF14 PTPRS JPH1 RNF152 ALOX12 ECT2 SLAMF7 EFNA3 ECE1 LRIG3 ADH7 EGR1 TNC MATN2 HPS4 TTLL12 SPC24 SQLE MAN2A2 LTBP1 LHX5 LIG3 CEP55 PCDHGC3 SOSTDC1 COBLL1 COL17A1 ADRA2C FOLR2 FGF12 ZNF440 TIGD5 PPIF ATP11B MAD2L1 ST6GALNAC2 ATOH8 SOX12 TBC1D14 TFDP2 CLASP1 RGS12 MAP1B PLAGL2 PRKCI PALLD PRPF4 CHEK1 SETD1A SF3A2 PCSK1 HDAC1 CR2 AFG3L2 ADISSP SERTAD4 RHOBTB2 UCK2 CA12 RNASE1 SLC2A1 FBXL14 SERPINB2 MDGA1 LIMK2 SRD5A1 SPRR3 PSMD2 DNAJC12 DHX16 TIAM1 MSH6 RGMA HOMER3 TBX1 SLC37A2 XG CCDC8 IL20RA COL7A1 MLLT1 MAP3K4 TK1 DOC2B U2AF2 LST1 ARID3B MARCO ILF3 FCGR2B SPINT1 RAB11FIP5 SLC44A5 EZH2 RAE1 TIMELESS CYB5R3 PLA2G3 DNMT1 UNG KIF4A PCDH19 ABCA13 POLD1 BCL11B MCM10 POLQ LAMA1 CDK6 GAPDH CLIC2 RYR1 FGL1 MCCC1 ORM1 SPTBN2 ATP8B1 TBL1X USP28 AEBP2 MRPL47 CD9 FDXR IGF2R VAV3 IGSF3 PIGZ B3GNT5 SLC1A6 VSIG4 BRIP1 ALMS1 RRM1 THBD BID S100A16 CDT1 USP5 PLEKHB1 RBBP8 SIPA1L2 MAPK6 RUNX3 CD74 SRGN TMPRSS4 TFF1 DQX1 SDK1 RAD23A KLK5 IGFBP5 FGFR2 CXCL6 PDPN CA9 C1orf21 SFTPB PRR15 DTL PANX2 NKD2 CDCA4 SLC5A12 TUFT1 DKC1 KLC2 GDF11 BYSL HS6ST1 TNPO2 CLEC10A SCD PLP2 DCTN1 CHD6 ACAT2 FCRL5 PRRX2 ZBTB35 NUP188 MTMR12 CBR3 MXD1 HOXD10 RND2 RCCD1 FOXK1 TLR8 MELK AZGP1 ADIPOR2 C22orf23 SEMA4F GPR174 GPR65 RIN1 ZDHHC5 C2 GNAZ RUVBL1 IFI16 HMGCR PLEKHG5 TSPAN33 PPP2R2C DYNC1I1 XRCC6 BCR RAD54L CNOT12 SPRR2B FSCN1 AP3M2 PUS7 KCNK2 MYBBP1A MAP1LC3C CCL13 LGALS7 SIAH2 LOXL4 F2RL2 DGCR8 POLR2A AGT CBX1 YWHAG SLC14A2 MCM7 AKR1C1 SOX13 PLAT ZBTB12 PLA2G2D CKMT1A KLRB1 GTF2IRD1 NPPC SART1 ATP12A DMRT3 UGT8 RAB36 ATRN KRT13 STK38L NOTCH3 NUMBL CD300LF NXN CCL26 TNFSF13B CHST2 PLA2G7 PGAP1 ATP1A1 FIGNL1 PHF13 PARL CD55 SCGB3A1 AGR3 FOXN1 HOXC6 RND1 OR7A5 NPM3 CXCL1 SHOX2 ATP2B1 LCE3D SHMT2 KRT19 CHERP KLF2 HOOK2 DUSP7 SLC15A1 LGALS2 DTNB SERTAD2 GEM TUSC3 KLC3 LRP3 LY86 TRIP6 PACSIN3 KIT MAP7 GJB5 FOSL1 LAD1 WRNIP1 TMEM185A HGD PPM1L SDK2 GIMAP6 CCL23 SLC6A14 SF3B3 GALNS KRT6C ITGB5 FOXD1 C1orf162 RPA1 BLMH FABP5 CCNA2 ABCA12 CRKL CAMK2N2 CALML5 WDR72 SF3A1 GABRQ HLA-DOA SLC9A1 SLA ARL4D TEAD4 GFOD1 STK24 TSPAN9 NUP50 SLC16A9 MAP3K5 CAPN1 MICAL3 BCAR1 LPL DLG5 ABCC1 KIF3C CEBPG KCTD15 CLDN20 GJB1 HBB FST RYK UPF3B PLD1 SLC1A5 GZMB SYNGR1 HOXA13 TROAP OPLAH FXR1 ZNF74 MINK1 HECA PTN MNDA HLA-DRB1 ELOVL4 BRD1 ZNF185 CLDN1 SYT14 ARHGAP15 GPNMB MLPH ZNF282 XCL1 IGF2BP2 MPPED1 RAD51AP1 FLNA RXRA MCC MSC ANXA1 EIF4A2 CC2D1A PGLYRP4 SEMA6A SLC7A11 PTDSS1 ZFP64 CD3E SORBS2 GLI3 LPIN2 SOCS7 PHKA2 S100A4 TTF2 ZMYND19 KCTD11 SEMA6D EHBP1 NMNAT3 HES2 AURKB ALOX12B TRIM45 GALNT3 NDRG1 BBOX1 CCT5 HNMT ARL6IP6 MYBL2 GRHL2 FZD6 TOPBP1 KREMEN2 TNFRSF17 COL9A2 TNK2 UBN1 ROBO1 RAPGEFL1 GANAB IER3 LAIR1 TPST1 SERPINB7 CREG2 POMC PCSK9 HSPB1 POLD2 XRCC2 MS4A1 RNF168 PLA2G12B JSRP1 EP300 CEP68 RAMP1 CXCL5 KPNA2 TWIST1 MFN1 SULT4A1 GTF3C1 RNASE6 IVL EPN2 CRISPLD1 HCST PLN HMGA1 TRPV4 AAK1 SELENBP1 NSUN2 TNFAIP1 RBM10 TMEM109 LYLDT1 STAR RASD1 CDC42BPB SLC7A4 SPAST ALDH1A1 MAGEA4 B3GNT6 GTF3C5 HLA-DQA2 TRIOBP WDR18 ACAD9 IFT122 GSTM2 PHF5A CENPO CSK ME1 PLXNA1 CTSE CCNE1 GIT1 CLN6 CCDC51 ATP2C1 PITX1 COX6B2 RTN4RL2 TRIM29 ZC3HAV1L SLC38A2 SLC7A7 REEP4 DDB2 CEACAM6 GALNT1 PTPRZ1 QPCT GCLC FCRL2 ZWILCH KIF23 TMEM156 DHCR7 DYNC1H1 MGP GEMIN4 AKR1B10 RHOH PRIMA1 PADI3 FLYWCH1 WIPF3 TREM1 FOXK2 PI3 CHD3 ZNF703 FOXM1 GRTP1 VCL CX3CL1 QSER1 NUDT11 TRIM7 SPRR1B DPP4 ANKRD13B CDH3 WFDC3 CTLA4 TPX2 RAB40B FCN1 LMNB2 ESPN DNAJB1 CYP4F3 PPP1R13L RETN PFKFB4 CHAF1A DUOX1 ADORA2B NPAS2 SBSN TSPAN8 CAMSAP1 FOXQ1 INCENP PCDH7 CDCA7L FETUB GAP43 ARRB1 TMEM63B PHLDB3 CYP2S1 CD53 ZIC5 LRFN3 PGBD5 CSTF2 S100A11 CAV2 EVI2A PLA2G4F EIF2B5 TOM1L2 SFN AADAC GPR15LG DRG1 TMEM185B SPINK1 NSDHL ACY3 ELF4 ATP8A1 KRT16 CTNNBIP1 SERPINE1 KREMEN1 SYTL3 CACHD1 ADD2 GPR27 MAPKBP1 HKDC1 NAPSA GZMK DDX54 PPARA C4BPB PKP2 GABRR1 PTMS INMT MYNN GPC1 JAG2 TFIP11 SAE1 PDAP1 NKG7 ITGA2 BCL7A EFS M6PR LIG1 C1QL1 P2RY1 HOXA10 EPHB6 ADRM1 FBL TNFRSF18 WBP11 SORL1 TUG1 RGS1 LMNA FRMD6 PIGR CECR2 HOXC13 MAPK13 KRT1 OSGIN1 BNIPL EMILIN3 IGFBP2 FOXL2 ADA CDC42BPG GPRC5D LY6D MCEMP1 RTKN ABCF1 SMARCD1 ADAM17 STAP2 NHSL3 SFTPA1 ANLN CSE1L CCR5 CHRM3 DNAJC19 NUP93 RARB XPO5 PBK KLRG2 SLC6A15 PGF CLIP2 POLG HK2 TBXAS1 CASKIN2 SGPP1 GPC3 SEMA3F NNMT STARD7 DNALI1 TUBG2 SH2D1A JARID2 TSR1 GPR50 GALNT14 TCF19 KCNJ2 HLA-DMA PTPN22 RPTN APOBEC3C PDK4 STC2 CDC6 SLC44A4 CLDN8 EHF ZW10 KRTAP19-1 GCAT PAK4 PRRG4 MT1X ZNF395 HSPH1 DSC2 GJA1 TYROBP TGFA IQCB1 PRSS22 PDGFA SLC2A12 LSR CD44 RNASE7 A4GALT JAG1 MSLN POM121 FRRS1 PORCN WDR54 PLEKHA5 IQGAP3 PLA2G2A PDCD10 KIFC1 TLE4 TBL1XR1 VANGL1 ENTPD3 FZR1 UMPS MID2 FASN SNCA ADAMTS17 HOMER2 BUB1 CHST3 CXCL2 TRIB3 TRO CYP2C18 ZNF367 MTSS1 SH3GL1 PLA1A TGM5 PPFIBP2 GADD45G SACK1G EN2 IGF2BP1 UBE2O KIF20A CCR2 EDAR CLCA4 IGSF9 LYNX1 E2F7 SMC4 EPB41L1 TCF7L1 TOP2A CHCHD6 PLEKHG4 UGT1A7 MID1 CASP2 KCNE4 TLE6 EEFSEC RIPK4 GPRC5A CPS1 ID1 TJP3 HHAT CHODL CST7 CCR4 SERPINA1 MERTK ANXA8 TIPE2 CENPF GLYATL2 ADD3 EIF4G1 MCM2 SERPINB12 APOH WDR5 SLC38A1 NUDT1 HOXD11 CLDN3 KCNA3 CD40LG NGRN TLN2 CACNA2D1 GABRA3 AKR7A3 WDR47 MLF2 P2RY10 UBE4B ZBED4 PPP1R14C YEATS2 LDLR EVPL FOSL2 COL4A5 KIF11 VGLL1 CBX2 TMEM45B CAD FRK SDSL SEMA4B SNTB1 TEF ATP13A5 FRAS1 SAP130 ERC1 ASPM TMEM54 F11R PARD6G CKAP2 ANXA2 SFTPD CACNA2D3 ALDH3B2 PERP HAP1 CDH13 SIX2 SVIL CLDN16 EPHB3 FUT1 REXO1 FAM53B BIRC3 TRIM16 RAI1 RPL39L PC LDB1 PHGDH FBLN1 CBX6 SIN3A PLXNB1 CRYM COL4A6 DLL1 MXRA7 LMO4 EPHA4 TMEM17 PGLYRP3 NIPSNAP1 DHRS3 UBAP2 PGD CLSTN1 GOLT1A HSPG2 CCNA1 PLEKHA6 DGKA IGF1R C1QA AGR2 ACSL5 SIPA1L3 IGFL1 UPK1B SMOX NXPH4 FGL2 DLX1 GSK3B RBP1 AKR1C2 SNAI2 OLFM1 C1orf74 PLEKHA1 KLHL24 FAM110C PTPN14 GSTA1 MAP4K2 BLCAP CSNK1G2 ALDH3A1 IKBKG SMPDL3B MORC4 HEY1 PDLIM4 HK1 METAP1 PRMT2IP CIC CSNK1G1 GBP6 TNNT3 NFE2L1 NDUFB5 FAM107B AP1B1 CXCL9 ATN1 MAGEF1 IPPK GTSE1 APP LONRF3 PRSS21 CBLC ETNK2 SLC41A1 DUSP9 SPC25 RAC3 CPA4 CACNA1B PFN2 SLAMF6 NFIX LAMA5 GSTP1 TULP3 CNTN1 SAMD12 COXFA4L3 ZBTB5 POLR2H MAPRE3 CAPN14 TCF20 UAP1L1 WFDC2 IGFBP3 SERPINB4 MAPK12 LIMA1 SYNE1 BOP1 MFN2 VSNL1 ALG3 MANSC1 PRR11 PPFIA3 NPNT DIP2B CDKN1A KRT15 DCUN1D1 MGAT4A KPNA1 S100A12 BCL11A CNFN LAYN UGT1A6 GJB6 DNAJA4 PPARD DGCR6L WDR62 CALB1 MSR1 TCOF1 DSG2 ANKRD2 NRM WNT5B VTCN1 TNFRSF10C SLC3A2 RAI14 ALDH4A1 NAB2 SLCO3A1 LY96 HSP90AB1 ADAMTS1 PSMC3IP GZMH LTB4R SLC6A9 MYC FOXC1 CORO1C GGH TM7SF3 TMC5 CKMT1B GMFG CD276 MAGEA11 TSPAN18 ACOX2 TMEM40 ME3 DUSP14 ADM CRYBB3 LEMD2 USP46 PCNA MRPL4 SYPL1 NOTCH1 PELI3 GRHL3 FXYD4 GOLGA8A TMPRSS11E NUP153 IL1RN CYP4F11 RGS5 APOBEC3B FOXJ2 MS4A7 BRD4 CEBPA RACGAP1 FBXO11 NUDT10 CNOT3 DAG1 OLFM2 RSRC1 CITED4 NFE2L2 ADAMTSL5 S100A8 DDX11 TMEM41A CSPG4 MMP12 CEBPZ TCP1 JUP ZNF639 ACACA STAG1 TARBP1 STK11 SLC6A8 CORO2A SOX7 DNAJB11 NUP205 TRAF3IP2 SCRIB DHX34 GLI2 LGR5 COPS7A WNT9A POLDIP3 PLXNB2 SLITRK6 PPM1F IRF4 NF2 PTBP1 MFHAS1 A2ML1 SPPL3 MUC13 CALML3 CP SERPINB11 SEMA4A FAM20B CATSPER1 HOXA11 MS4A4A SLC7A5 NRCAM PPP1R14D POFUT1 TFRC TNNC1 TAF4B ULK1 DUOX2 PLA2R1 KLHL13 MCM5 LHFPL1 CDCP1 SH3BP1 RHOV EYA2 RHCG MAP3K13 PIGX HLA-DQA1 AMOTL1 S100P SLC34A2 SLC15A2 STOX2 TTC22 CD69 FBXO17 EEIG1 GPR34 SPAG5 KRT17 PLEKHH3 POU6F2 ITPKB SCPEP1 RAB6B GALNT2 MYH9 B4GALT4 ZIC2 SLC9A2 RTN4R PFKM ARHGEF4 MBD6 LY6G6C SKP2 CEP250 TUB DPP3 ERLIN2 ACD WDR43 GJB3 PEX5 SRC AHCY ABCC10 ATP1B3 KCMF1 PKP3 CCR1 MMP10 IRF8 OVOL1 PISD CASK GNL1 KCNQ3 MFAP2 KLHL21 TGM1 CROCC KRT5 KIF7 CHAF1B GRIP1 DDX49 CHTF18 CD8A HAS3 C6orf15 RGS17 PSMD11 LNX1 CHI3L2 ZNF343 FYTTD1 LRRC58 ACTN4 SLC4A11 PLXNB3 ABCC5 PCP4 CCNF MAGEA6 DNAJC15 MTA2 SLC39A8 HLA-DRB5 TMEM125 CELSR2 ALDH3B1 BCL2L13 RNF7 NEFL NCF4 PSME3 NPBWR1 MARK1 PARD3 ISYNA1 KLF4 ULBP3 CMIP LMO3 VANGL2 EPHA7 USP11 UNC119 RASD2 ICA1 CUL7 PTPN13 KPNA4 PSMD3 ARHGAP23 GFM1 EXT2 NOMO1 RASSF4 GGT6 DHX36 SPINK5 WASF2 USP31 ALOX15 CD3D OTX1 TFPI2 MYO5A ULBP1 ALDH16A1 WNT2B ARHGEF5 BAP1 APEX2 KRT4 RGL3 MTMR1 HBEGF FADS2 GSTM3 LRCH3 ITPR3 TRAT1 HOXB7 THSD4 PRNP SLC4A3 MMP1 MMP14 NR1D1 AIF1 SLC2A9 HERC2 ACTL6A DLX5 BATF HCFC1 BICD2 CENPA LTBP4 MAGEA3 FCGR1A FGFR3 SLC10A3 CNOT1 AHNAK PRKX KRT14 HSH2D NEO1 BCL9L WEE1 PLOD1 POLR1A WASF1 SENP2 MAGEA1 CNNM1 HOXD13 OPA1 ADCY3 KIAA1671 ZNRF3 MLF1 MMP3 FEZ1 HLA-DPA1 EPS15L1 HOXA1 CLEC2L ITGB8 GRHL1 NOSTRIN FJX1 TSPAN14 NDRG2 HLA-DQB2 SENP5 PRAME SMAD3 AMMECR1 CSNK2A1 ZDHHC8 DIRAS2 MCM3 HGS HR ATXN2L BAIAP2 LYZ HSD17B1 EN1 USH1G PADI1 ASF1B NAT10 CXADR CD79B IL22RA1 FOXF2 TGIF2 CFI WNT7B DNAAF9 PDLIM1 LSS GMEB2 GDA PLEKHM1 WNT11 AFF2 HMGA2 DPYSL4 PLCB3 NLGN2 ANG SLC7A8 LRRC8A OLFML2A EIF5A2 KIF22 RPS4Y1 CPXM2 DHX35 TMPRSS11D TNNC2 CHEK2 TFEC CENPI FOXJ1 TBX18 NUAK1 PAX9 MS4A6A BCL2L10 CHST7 CDC42EP4 IL2RG TPD52L1 DVL2 CTSS IL1A SPDEF WNT5A PTPN3 BUB1B ESPL1 HOXD9 SP140 THOC3 TNS4 EMB LAMC1 SREBF1 KCTD1 C9orf152 TSPAN7 KRT33A FOXRED2 CABYR FBN2 CENPM E2F2 LLGL1 HTR2C FKBP9 STK32A PRPSAP1 POLE LAMB3 CSRP2 GOT2 CDH24 ZNF462 CD79A EIF4EBP1 BEX2 NELL1 RAB7B TMEM14A PLAU TUBG1 GATAD2A RAB38 MAPK11 MDFI EPHB4 LRRC4 KCNK5 PKMYT1 SLC16A1 MORC2 EHD3 PDIA6 SIX5 CRMP1 ZBTB39 CD2 FKBP4 SERPINB13 DGCR2 NPTX1 LRP8 PHLDB2 GPR153 NPC1 NKX2-5 PHLDA3 RAVER2 SORD AGRN SMO NDRG4 EDARADD NUCLEOLIN MMP24 RORC CDC20 CXCR6 STON2 MYH14 RECQL4 TCF15 PSME4 RIOK1 BCAS3 MAN1A1 AP3B2 RCSD1 TREM2 PTHLH RND3 LTBR TACSTD2 S100A2 FBXO27 PRDM11 MARK4 ARTN CDCA2 CDAN1 GNA15 SPRR4 NCAPG2 IGSF11 ATP11A KLF5 GPX2 LAMC2 FCER1G DHX33 CD48 CENPH LARP6 ZNF408 ATP2A2 CD177 FAT2 MARK2 ABTB3 PKP1 WDFY2 DVL3 CLTCL1 S100A9 LAIR2 HLA-DQB1 GMNN TRIM28 BCL6 RRM2 PITPNB GNA14 BMP7 DACT2 ZNF384 PIGS RAG1 EFNB1 BHMT2 AKR1C3 FOLR1 SIM2 PARP1 POF1B TUBB FGFBP1 FZD10 HLA-DRA HAL GNGT1 SLCO1A2 RCOR2 ARHGAP11A SOST SOX15 SPRR1A KRT7 PGAM1 SBF1 UCN2 CHPF EVI2B BIN2 SCEL CASZ1 SLC43A3 SCGB3A2 CXCR3 GPR87 AP2M1 HDAC2 FEN1 LYPD3 MSI1 APBB1IP LPXN CYP2W1 DDIT4 TBX3 IGSF6 DOT1L CYP24A1 SLC25A1 CENPB OLR1 TM4SF4 SACK1F GZMA AMBP PAK2 KLK7 NTS STK35 GYS1 CEL ISG20L2 ALDOC DLX6 NMB TFAP2A ZXDC PLCD3 SLC1A4 PKD1 LHX2 GIMAP4 GSTM4 KIF21A PGC TM9SF4 HMGCS1 HABP2 MRPS22 BLM C4BPA PTPRK SERPINB5 CALCA CIMAP1C CCDC34 CADPS2 SH3RF2 WDR53 FBXL19 CABIN1 MBIP HIC2 NCK1 CYBB PREP CLDND1 MCM4 BCHE PLCB4 MYO10 POU3F1 ZFYVE9 SAFB ATP6V1E2 FXYD3 PTPRC FZD7 CLIC6 XBP1 EPN3 CEP72 DUS3L GABBR1 PFKL CLCN2 ITGA6 FBLIM1 BRCA1 TOLLIP PGM2 RGS9 HOXC10 ERF PKP4 KIF13A TRAF7 SERPINB3 LUZP1 DMRT2 WFDC10B HSPA4L UGT1A10 SP5 EGFR SFRP1 TFAP4 TTK TRPM4 KEAP1 TRIP13 SPRR2G CDKL2 PLEKHG6 PPFIBP1 RGS6 ORM2 GTPBP3 NAP1L2 GPR171 DMRTA2 PRR5 EHHADH HRAS NME5 GIPC1 SELL LRP12 ARHGEF19 CCT4 TMEM176B C1QB AHDC1 TBC1D8 PNMA2 CNTNAP2 GTPBP1 RHBDD3 FGG EFTUD2 ATP13A3 RFC5 CTSW KRT6A APOC1 HAVCR2 TRPM7 HLA-DPB1 UHRF1 LGI3 FGB PPARGC1B PSPH NTRK2 IGSF8 HSPA1B ITGB4 F2RL1 COQ3 TMEM132A CMAS HSD11B2 HPN DCAKD PRKCSH GDPD2 CST6 MTA1 C21orf91 GJA3 ACO2 TYRO3 SLC7A2 MKI67 BMP5 DSG3 NPTXR MAGEA10 TGM2 SOX21 PIAS4 NHERF1 MDC1 CYB5R2 CDC25A BTK IPO13 EGFL6 CEACAM5 GHR GNAI1 CNGA3 ATP2A3 IRF6 IGF2BP3 FOXA3 NR0B2 EHMT2 CAPNS2 PLA2G6 RAD51 VGLL4 MB SPEN SDC1 PAK6 UBE2C FREM2 SLC7A1 TFF3 ERRFI1 CDK5R1 DUSP4 KRT6B ANXA8L1 EXO1 KRT10 GJB4 LAMB1 ZNF592 SH3GL3 S100A7 TLE3 DLG1 GCLM TESC PLTP TBCCD1 FANCE EREG COL27A1 GPR161 ETV3 CRLF1 MLLT11 NGFR ENPP4 HTR3A NOMO2 RAP2B CYFIP1 AQP4 SERPINE2 ADRA2B ALOX5AP CBFA2T2 OAF FAM43A SLC4A4 BIRC5 SCARA3 IL1RAP PLK1 EMP1 KIF12 CD180 DDAH1 ARL13B CALB2 ZC3H7B GAST CYP26A1 P2RY2 TMEM117 LRRC1 MN1 PRPF19 SAMD4B TEAD3 CARM1 EPHA1 CTTNBP2 GNG11 PES1 HES1 GSTA4 NID1 KLF3 UCHL1 PIK3CA FMO5 TICAM1 MAPK8IP2 PAEP PIGO GIMAP7 STRN4 G6PD PNCK RNF187 TMPRSS13 TGFB1 HOXC8 PAK1 SLC39A6 CCL8 PBX1 PSAT1 EPHA2 HOXB13 RAVER1 FGD1 CDCA8 CLCA2 SPOCK3 STRAP SCG5 DST PON3 KIAA1549 TASL HYOU1 ATG4D VAMP5 DDIT3 CKAP4 TBC1D2 FAM20A STIM1 PCYT1B SUSD4 CES1 RNF126 BLOC1S3 CROT IRX4 TNK1 COL25A1 FOXE1 VRK2 NEK2 AUTS2 PIK3R4 TMEM92 CCL18 KCNG1 FEM1B CDH1 LRFN4 ADAM23 GABRE BMAL2 PPT2 GIMAP2 SPHK1 KHSRP UGT1A1 GJB2 UNC45A SMARCA2 TRAM2 ASCL1 PTK7 SYTL1 RANBP1 SSRP1 MKNK2 KRT23 CDCA5 SPINT2 GABRP PIR KCTD3 WNK2 GPR39 DSG1 CPM RAB3B CD109 FBP1 DKK3 SESN3 EIF4H RPAP1 OXGR1 LDLRAD3 SIT1 FCGR3A SMARCB1 NAB1 SLC5A6 QPRT RANBP10 PIK3CG ATG9A HLA-DMB SMARCA4 CSTA GLRX SLC25A36 MVD SFTPC COPZ2 SMARCD2 DAB2IP CORO6 WFDC5 HSPB3 BNC1 CELSR1 MUC1 RCN2 LSG1 SRF ACVR1C MUC5B CDCA3 PPP2R5D TTYH3 CDK4 ENO2 HTR7 SNRPD3 RECQL TBX6 FOLH1 RNF185 C16orf54 CCNB2 SEMA4C KCNN4 KIF2C BIK PRSS12 TRIB2 MRC1 SLC12A6 TUBB6 FHOD3 SLC16A4
